Paper: PMC7967191
Gene lists read by software from the paper's tables and supplementary files (Rummagene). Names were converted to human gene symbols, whatever the organism studied; row order is not kept.

Column: jcm-10-01148.nxml--SNP; jcm-10-01148.nxml--Unnamed_0
Genes (9): SOD2, CAT, GSTM1, GSTT1, GPX1, IL1B, TNF, GSTP1, IL6
